Paper: PMC9811677
Source: Rummagene, which extracts columns of genes from supplementary tables. Genes are given as human symbols even where the study used another organism, and not in the table's order.

Column: Table_3.xlsx-Sheet1-PLK1_positively_related_genes_in_pancancer_in_GEPIA2_database
Caption: PLK1 positively related genes in pan-cancer in GEPIA2 database  Click here for additional data file
Genes (100): AURKA ZWINT CCNA2 INCENP CDC20 MCM10 CHEK1 KIF14 KIF4A CDCA3 HJURP GINS1 KIF11 NCAPH MAD2L1 AUNIP NEK2 IQGAP3 TICRR MCM4 KIF18A CDC25C CENPO CDK1 CDCA8 LMNB2 CIP2A CDCA5 AURKB KIF23 CCNB2 BIRC5 STIL TUBA1C TTK SPC25 OIP5 CCNF NUF2 NCAPD2 NCAPG LMNB1 SKA3 CENPA HMMR HASPIN TROAP DAZAP1 SGO2 NDC80 GTSE1 TPX2 DEPDC1 CDT1 NDC1 UBE2T ESPL1 CENPI DLGAP5 KPNA2 HROB CCNB1 ORC6 SHCBP1 FOXM1 RAD51 CEP55 DBF4 NUSAP1 KIF18B SGO1 MCM2 ORC1 ARHGAP11A UBE2C RUMY4 PLK4 MELK RUMY2 CKAP2L KIFC1 CDKN3 KIF20A MTFR2 ASPM RRM2 MKI67 RACGAP1 BUB1 BORA CENPF FANCI MCM6 PRC1 CENPE KIF2C POC1A EXO1 SKA1 CKS1B
